Paper: PMC7205785 (part 3 of 4)
Source: Rummagene, which extracts columns of genes from supplementary tables. Genes are given as human symbols even where the study used another organism, and not in the table's order.

Column: JCMM-24-4981-s008.xlsx-up_siMETTL3_vs_siNC-siMETTL3_vs_siNC_up-regulated_genes
Caption: differential expressed genes and differentially methylated peaks had been listed in Tables S6 and **S7**  Table S7  Click here for additional data file
Genes (702): CCDC107, E2F1, ST3GAL4, MCRIP2, ACTR1B, GPAA1, FAM78A, NT5M, AKR7A2, RGCC, CRACR2B, SLC66A2, MYC, PDXP, HPDL, MRPL28, MGLL, GDF15, RNF187, ITGB8, FOXC2, TANGO6, HPS6, SCAMP5, DCHS1, DNAJB2, PRMT6, CISD3, RTL8B, ATP5MC2, KRT80, RALGDS, DPY19L2, PGAM5, H4C13, PLEKHG4, RTL6, AURKAIP1, POP4, MLLT3, MT1X, PTPN18, VPS37B, GINS3, RPS6KA4, DAG1, B3GALT6, RNF41, NSDHL, SLC10A3, DVL1, EIF3F, ZDHHC8, SH2D3C, MAPK12, CTIF, ATP6V0B, SH3BGR, TBCD, SLC35E4, DGUOK, ESS2, NBEAL2, FASN, CCDC167, C1QTNF5, CIPC, DUSP14, SERINC2, TJAP1, H1-5, ABCA3, FAM169A, NOTUM, TUFM, SNX17, RNF212, DFFB, E4F1, ATG4A, QTRT1, FADS3, ABCG1, THYN1, H3-3A, RBPMS2, THBS1, HSPA12B, ECI1, BCL2L1, DIPK2B, GPR4, ESRP2, ELP1, TINAGL1, ZNF510, TSPYL4, SFXN3, CXCL12, SSNA1, KCTD1, LRRC8E, UQCRC1, PSMB5, SNED1, MPP1, CDAN1, NHSL2, ELP6, H2AX, EGFL7, DPP7, TOR4A, GMPPB, NPDC1, UBAC1, GALE, DCAF15, PMVK, PALD1, ADAMTS1, FBXL18, ARHGAP39, RCN2, MMP14, UNC119B, TXNL4A, HIC2, KRT7, PGP, LDB2, NPW, ROBO4, PRKAR2A, NID2, ICAM2, DEPP1, DUSP23, H4C3, PHF3, MEGF8, SPNS2, SLC27A4, VOPP1, STXBP1, ANGPT2, CYP27A1, SEMA6B, ACE, RPUSD1, MEX3D, POMK, ANKRD52, CCNF, ALDH3A2, ST6GALNAC4, TPI1, WFS1, GMPPA, DPH3, ROR1, MIF, GSTM2, LAMA4, FLAD1, TMEM101, SFXN2, ATP9A, NDUFB7, TMED3, LRRC8A, NPM3, B4GALT2, MRPS26, MECR, GCAT, H2AC16, MRPL41, SAPCD2, JAG2, RCE1, BCKDK, CLPTM1, CCNE1, DYNLRB1, RRAS, PTPRE, ATG101, PPM1F, GAN, HMOX1, NR2C2AP, SHROOM3, MTRR, TM4SF1, MICAL2, RUSC2, NALF1, PCNX3, EFEMP1, CDC34, ARHGAP33, WASF3, SCRIB, PLOD1, MAP3K11, LSM10, LETM2, HMOX2, MEX3A, G6PC3, CINP, TCF3, LFNG, ARHGAP28, SCD, CTDSPL, ENSA, STYXL1, MT1H, CHST1, PREB, OXLD1, AUTS2, HSPG2, WDTC1, ORAI1, MCAM, CIAO2B, SMARCB1, MYBBP1A, P3H4, C1orf122, TSPAN14, CSK, CORO1B, AK3, GPI, NACC2, ACTR3B, PCBP3, SMAD6, PODXL, PEF1, ZMIZ2, TRABD, HOXB7, PRDM16, ZNF777, LONRF1, GNAI2, ATP8B2, RGS19, FAM124B, IDH2, TTYH3, TUBA1B, RUVBL2, MEGF9, FAM171A1, FKBP8, EIF3CL, RPGRIP1L, ADAM15, PPP1CA, LSM4, PPP1R16B, MARCKSL1, MAP3K6, FBXL19, PYCR2, UNG, ENTPD1, SMTN, S1PR1, KIAA1549L, FSCN1, RPS15, TSHZ3, LRFN4, UBE2D4, JCAD, SERPINB6, NR4A1, CFAP36, COPZ2, DHX34, PHLDA3, BTBD2, TPD52L1, ZNF449, PARN, APH1A, SRI, THEM6, NOL4L, DTD1, RSAD1, SOCS7, R3HDM4, TMEM94, PGAP2, MPI, JMJD4, ZNF335, MTA1, KCTD12, PITPNM2, PCTP, CSGALNACT1, RCN3, SHROOM4, RPS19BP1, TBC1D13, H2AC4, GNG11, FEZ1, H3C13, TPM4, CDCA7, NEIL2, PACSIN3, BMX, TGM2, USP13, RAC3, FBXL15, H2BC26, BCL6, RECQL4, TSHZ1, FTL, CDC42EP1, TFRC, UAP1L1, ANK1, CDK4, GFUS, TBL2, ULK3, PEX6, SIGIRR, SPG7, ZNF322, ZBED4, ADGRG1, RHOC, DXO, GSTM4, APLN, ZFP64, NCKAP5L, PPP1R37, SSU72, DPP9, ZC4H2, ZC3HAV1L, MAGED1, HNRNPA0, SAMD11, BAD, KLHDC3, OSBPL7, RPP25, DAP, H2BC14, PDCL3, SPPL3, PLXNB2, ZNF74, TSPAN13, AGO1, ACTB, PRKACA, CAD, H3C2, MINDY1, SLC2A1, CBX6, SYNGR2, HEY2, INTS9, SETD7, TFAP4, UBL4A, H2AJ, MRPL36, ZNF18, PAM16, RITA1, MGAT5, MRPL38, G3BP2, TMEM106C, NCOA2, TRAP1, PSMD8, TMEM39A, KIF26A, RTL10, ZBTB7A, EPN1, CSNK1G2, SYDE2, FANCE, OXA1L, MTCL2, FBRSL1, SCARB1, TOMM22, VWA1, MTG1, NLRX1, TRIOBP, UBTF, PLEKHG5, FN3K, SCARA3, ROGDI, FAM117B, PKP4, RBM15B, ITGA10, ENGASE, SCRN2, FGFRL1, DPYSL2, RINL, ZNF593, SLC43A2, STX10, TIMM21, ABCA2, ARHGEF10, TMEM161A, ISOC2, RFLNB, MFNG, WDR18, NDRG3, ESRRA, MYPOP, CD34, IER5L, NLE1, GLTP, FSD1, AGPAT2, MCRIP1, PLXNA1, VAT1, ZNF579, CLEC14A, BCL7C, PPARD, PRXL2B, HPCAL1, TRIM47, MRGBP, CDR2L, CLDN5, FLYWCH2, CCDC86, NDUFS8, RGPD6, CAPS, ITPA, CHPF2, APBA2, CLPX, HEXIM1, GANAB, ZFYVE27, PFKL, DOHH, MINDY4, THAP7, ZNF414, ARHGEF1, CD200, MBOAT7, PUF60, CHST3, COLGALT1, FZD1, SLC23A3, MEX3B, EEF2KMT, KIAA0930, ZNF668, SERPINH1, NES, NELFB, LETM1, TSPAN4, DGCR6L, PGBD4, RELT, NRARP, RBM38, MBLAC2, TXNRD3, ZNRF3, ATP6AP1, H2AC11, RRP9, C1orf226, IMPDH2, HSPB1, PLEKHG1, PNP, DBNDD1, S100A16, CYC1, LTBP2, BICD2, SORBS3, SHISA2, DDT, TRAPPC9, TAMALIN, DUSP7, CARS2, CBS, ZDHHC16, ADAMTSL1, ZMAT5, EHD2, CHST14, SLC35B2, ZNF395, TMED9, FBXO21, ITPKB, RPS2, MPG, ACO1, MLLT1, PHRF1, ITPRIPL1, ABCC1, FLOT2, ZW10, POMGNT1, ANKRD26, SMN1, ATN1, PHF5A, CHLSN, CACNG6, DENND5B, FARSA, ZNF250, CTSD, CTTNBP2, FRAT2, NDST1, CFAP298, SPICE1, GPSM1, CCDC85B, ZNF275, SOX12, ZNF782, MMRN2, C12orf43, SH3TC1, TTLL12, TNFRSF10D, FDPS, ERI3, NOLC1, PCBP4, PHKA1, EFHD2, AFMID, CRAT, KRT18, SIPA1L2, DLL4, H3C11, SARAF, BRPF1, GAS2L1, SOCS3, TONSL, TMEM201, TYSND1, AP1B1, KIT, PKN1, EPAS1, HIC1, PRXL2A, NME4, PBXIP1, RASIP1, PDE3B, HYAL2, GSTP1, PRKAR2B, EEF2K, TM9SF4, TEDC1, CAVIN1, MARS2, TRIM65, DPH5, RNH1, POFUT4, LMAN2, LPCAT1, FAM174C, CHAF1A, ATP5F1D, ZBTB45, FLYWCH1, DBN1, ITPR1, RABL6, H2AC17, IMPACT, CHCHD1, MRAS, PALMD, WTIP, H2AC12, PROSER3, ENG, CYB5R5, RNF126, STK25, DCXR, SLC16A5, SMARCD3, FITM2, NDUFA11, FAM3A, SOBP, VASH1, HPX, HABP4, BABAM1, SNRNP25, SLC75A1, ANGPTL2, KRABD3, CENPM, PAG1, C1orf35, TMEM147, CRELD2, PI4KA, TRAF7, ETFB, EMCN, PSEN2, ZNF787, IQCE, SHISA5, ATG9A, NEIL3, SRM, THSD7A, PIP5K1C, ZNF205, KLF2, STEAP3, NOTCH1, H4C5, AKAP1, BEND3, PEX11A, DYSF, IMPDH1, MAP2K2, ACVRL1, C2CD4B, IGFBP4, BCL7A, PXMP4, BRI3BP, DDX56, ATAD3A, ZNF746, MPND, SORD, SELPLG, TACC2, NIBAN2, PRPF19, DCTN3, PIM3, SEPTIN5, PLCB3, DTYMK, DGKZ, LYPLA2, ARHGEF15, SOX4, PLXNB1, ATP6V0C

Column: JCMM-24-4981-s008.xlsx-up_siMETTL3_vs_siNC-Unnamed_1
Caption: differential expressed genes and differentially methylated peaks had been listed in Tables S6 and **S7**  Table S7  Click here for additional data file
Genes (691): FBXL15, LSM4, TMED3, ESRRA, RPS19BP1, SH2D3C, SAMD11, ARHGAP28, B4GALT2, CTTNBP2, CDR2L, UBL4A, NDRG3, PCBP3, EPN1, RASIP1, SHISA2, TYSND1, FARSA, SCD, CLPTM1, ROBO4, CAD, RPS6KA4, PUF60, RHOC, H2BC26, NPM3, VWA1, VPS37B, PPP1R37, PODXL, ITPR1, FBXO21, WFS1, MRAS, ANGPT2, EHD2, LYPLA2, SPPL3, PACSIN3, IER5L, BRPF1, S1PR1, MPP1, CXCL12, GAN, OXA1L, FAM124B, CBX6, TM4SF1, G3BP2, ANK1, DLL4, NDUFB7, P3H4, CRAT, HMOX2, THAP7, JAG2, H4C3, CFAP298, PRKAR2B, CDK4, FAM174C, GINS3, MICAL2, ZNRF3, RABL6, ANKRD52, BEND3, MRPL38, SEMA6B, SCARA3, ADGRG1, TRABD, LRRC8A, AGPAT2, ACO1, CTSD, NES, NPDC1, B3GALT6, PLXNB2, C1orf226, MEX3B, HNRNPA0, PEX6, PKP4, RGCC, MT1X, IQCE, PI4KA, ELP1, DUSP7, NR4A1, THSD7A, KIF26A, DPYSL2, SSU72, ST3GAL4, HPDL, PGP, RNH1, PAG1, SMN1, PITPNM2, FAM117B, MEGF8, ANGPTL2, FOXC2, POP4, CCDC107, LAMA4, CTDSPL, NIBAN2, SSNA1, NACC2, ROGDI, DAG1, CCDC167, ECI1, GDF15, CHPF2, DTYMK, PLEKHG1, SHROOM3, ZNF593, H2AX, PRMT6, BRI3BP, C12orf43, BCKDK, NALF1, PHF5A, CHST1, ATP8B2, CTIF, MLLT3, ACVRL1, ZNF510, TSHZ1, SLC35B2, HSPB1, FBXL19, IGFBP4, ZNF777, SLC75A1, FAM78A, NEIL3, ATP6V0B, MMRN2, TTLL12, ABCA3, ISOC2, RTL10, ZNF74, EMCN, TRAP1, ACE, TSHZ3, GSTM2, DNAJB2, ZNF668, CBS, DFFB, PLXNA1, LMAN2, NID2, PRKACA, ETFB, KCTD12, UQCRC1, PARN, SIPA1L2, B4GAT1, ZNF782, E2F1, MCRIP1, ZNF579, GMPPB, EEF2K, DVL1, SLC10A3, MINDY1, SYNGR2, BAD, PYCR2, AUTS2, ZNF322, H3-3A, ENGASE, PHF3, NME4, AGO1, HPS6, RNF126, STYXL1, RPP25, ABCC1, NHSL2, MBOAT7, SOBP, ZNF205, FN3K, MPG, DIPK2B, LRFN4, SLC35E4, ACTR3B, H2AJ, QTRT1, PBXIP1, ELP6, TRAF7, PPARD, FAM171A1, ABCG1, NELFB, PSMB5, ZDHHC8, PHLDA3, ATG101, SARAF, DDT, MTRR, DYSF, EPAS1, BCL7A, TBL2, DPP9, RRAS, PROSER3, JMJD4, PDCL3, TBCD, POMK, CDC42EP1, S100A16, MAGED1, DEPP1, CSNK1G2, APBA2, RECQL4, STXBP1, ESS2, DAP, DBN1, LPCAT1, MT1H, PGAP2, NRARP, RAC3, MEX3D, SH3BGR, EFHD2, FLOT2, BABAM1, CORO1B, DBNDD1, THEM6, NEIL2, LETM1, RUSC2, TMEM106C, SH3TC1, MGLL, USP13, TSPYL4, TRIOBP, RTL8B, C1orf122, HEXIM1, RPS15, DPP7, TCF3, TFAP4, TMEM94, GSTM4, CSGALNACT1, BMX, RCE1, TM9SF4, TSPAN14, POFUT4, TTYH3, TRIM47, TGM2, ZNF414, PDXP, KRT7, SERINC2, SNX17, ENTPD1, PMVK, PTPN18, SELPLG, CAPS, ZBTB45, SEPTIN5, PSEN2, RGS19, ADAM15, PLOD1, FAM3A, FEZ1, TRIM65, HABP4, ZNF449, GALE, KRT80, TINAGL1, ESRP2, PCTP, RSAD1, TPD52L1, UBTF, GPAA1, PLEKHG4, HSPA12B, G6PC3, ZC3HAV1L, MYPOP, THBS1, MIF, NOLC1, FSD1, TJAP1, SLC27A4, PEF1, SCAMP5, POMGNT1, LTBP2, CDC34, ADAMTS1, SLC66A2, PIM3, DGUOK, ATP5MC2, EFEMP1, ABCA2, NOTUM, TMED9, STX10, FTL, NT5M, KRABD3, CCNE1, ATAD3A, PAM16, RTL6, DDX56, RPGRIP1L, PTPRE, STEAP3, LETM2, FSCN1, DGCR6L, PLEKHG5, SLC16A5, GNG11, SPG7, PXMP4, TPI1, PPM1F, SPICE1, FAM169A, FITM2, CHST14, SORBS3, GCAT, CHAF1A, PRDM16, PPP1R16B, MAPK12, TMEM39A, HMOX1, COPZ2, LRRC8E, APH1A, MPND, TRAPPC9, PRXL2B, FDPS, PHRF1, KIAA1549L, ZDHHC16, ZNF250, INTS9, C2CD4B, TMEM147, KLF2, BCL7C, ZFP64, LDB2, FGFRL1, ITGB8, NCKAP5L, UBAC1, ITPKB, MFNG, AURKAIP1, SRI, ZNF395, DHX34, FLAD1, SMARCD3, CLEC14A, OSBPL7, TMEM201, CYC1, RFLNB, PRPF19, SLC2A1, PLCB3, DPH5, DCAF15, E4F1, SLC43A2, ZFYVE27, CENPM, TPM4, PLXNB1, SOCS3, UNG, AP1B1, CAVIN1, MAP3K11, ZNF18, ATG9A, ARHGEF10, RALGDS, MYC, PDE3B, HOXB7, CACNG6, SCARB1, ULK3, CCNF, ATP6V0C, CHCHD1, ITPA, MCAM, CD200, ACTR1B, PCNX3, PRKAR2A, HPCAL1, SFXN2, COLGALT1, MTA1, LONRF1, RNF41, VOPP1, CYP27A1, TUFM, ARHGEF15, ROR1, SETD7, DPH3, RCN3, GPSM1, TOR4A, CLPX, ALDH3A2, ZBTB7A, LFNG, CIAO2B, GANAB, NLE1, ZNF787, ZC4H2, EEF2KMT, IMPDH2, RPUSD1, KRT18, SHROOM4, PEX11A, RBM38, NR2C2AP, THYN1, DYNLRB1, TFRC, PGAM5, SLC23A3, NOL4L, VASH1, KCTD1, DXO, CDCA7, PCBP4, NPW, MYBBP1A, BCL2L1, GPR4, ZNF275, HYAL2, BTBD2, SMARCB1, ATP5F1D, CHLSN, H1-5, MINDY4, ICAM2, FKBP8, TACC2, SMTN, LSM10, CCDC86, MLLT1, SAPCD2, DCXR, RITA1, EIF3CL, RRP9, PALD1, MRPS26, MCRIP2, DUSP23, CRACR2B, CLDN5, CYB5R5, NBEAL2, DCTN3, SNED1, NDUFA11, ATP9A, ENSA, FLYWCH2, ATG4A, PRXL2A, DCHS1, PGBD4, ATN1, ARHGEF1, KIAA0930, SERPINH1, NOTCH1, IMPDH1, WASF3, NLRX1, GMPPA, TOMM22, ZBED4, MARS2, C1orf35, KIT, GAS2L1, CFAP36, OXLD1, EIF3F, HSPG2, RELT, ITPRIPL1, CARS2, NDST1, EGFL7, CSK, TMEM161A, AKAP1, KLHDC3, CDAN1, TBC1D13, FASN, APLN, IDH2, SMAD6, ENG, GNAI2, ARHGAP33, SFXN3, CCDC85B, FBRSL1, MTG1, IMPACT, PSMD8, ERI3, CRELD2, CD34, HIC1, STK25, VAT1, MECR, DPY19L2, PPP1CA, BCL6, ADAMTSL1, HIC2, RUVBL2, PALMD, H2BC4, MARCKSL1, AFMID, SYDE2, PKN1, ITGA10, PHKA1, SHISA5, BICD2, RNF187, ZW10, CINP, NSDHL, FRAT2, WDTC1, ARHGAP39, H2AC11, GFUS, SCRIB, PREB, HEY2, SERPINB6, MRGBP, JCAD, TSPAN4, FANCE, DGKZ, ST6GALNAC4, CHST3, SIGIRR, RCN2, TANGO6, WDR18, MEGF9, UBE2D4, NCOA2, CIPC, AKR7A2, SPNS2, MAP3K6, GSTP1, RPS2, ZNF335, TUBA1B, AK3, UNC119B, TONSL, R3HDM4, MGAT5, H3C13, TIMM21, MAP2K2, UAP1L1, MRPL41, TXNRD3, SNRNP25, ZMIZ2, TSPAN13, CENPX, MRPL36, NDUFS8, RNF212, DOHH, WTIP, TNFRSF10D, TXNL4A, GLTP, ATP6AP1, SOX12, PFKL, MRPL28, ZMAT5, MEX3A, MBLAC2, PIP5K1C, PNP, SORD, FBXL18, HPX, ACTB, MTCL2, SOX4, SRM, ZNF746, RINL, TAMALIN, FZD1, DENND5B, ANKRD26, TEDC1, FLYWCH1, FADS3, RGPD6, RBPMS2, MPI, DTD1, SCRN2, MMP14, TMEM101, C1QTNF5, GPI

Column: JCMM-24-4981-s008.xlsx-down_siMETTL3_vs_siNC-siMETTL3_vs_siNC_down-regulated_genes
Caption: differential expressed genes and differentially methylated peaks had been listed in Tables S6 and **S7**  Table S7  Click here for additional data file
Genes (677): F3, VRK2, EIF2AK2, P2RX7, USF1, ADRB2, CCSAP, C5orf22, BTN3A2, NIPAL2, SAP130, PCGF5, CFB, OAS3, TRIM56, SSBP1, ATP2A3, JUND, HERC5, CA8, PLSCR1, CALHM5, TRANK1, AREL1, GMPR, MRPL44, MET, RBMXL1, HELZ2, AMMECR1, ZEB2, BTN3A3, LNPEP, GNB4, USP25, PDZRN3, INTS6L, TNC, PSMB9, MOV10, ZNF789, FBLN1, SERPINB1, MX2, NEDD1, TMBIM4, TMEM123, CXCL10, SAT1, CALD1, OASL, SCARB2, PI4K2B, NLRC5, TYMP, TSPAN12, IFIT5, PATJ, NMRK1, RET, TIMP3, P2RX4, SAMD9, APOL6, SOCS1, GCC2, NOCT, ARMH1, TRIM6, KRCC1, SYT14, TNFAIP6, DENND1B, NAMPT, CASP10, MRPL48, FEM1C, RNF38, MAP2, ZNF879, ANTXR2, ARLN, RTKN2, TNFAIP2, ITM2B, TNFSF13B, MLIP, ERBIN, ETV7, CNP, CLK1, CPEB1, DNAJA1, LNPK, ELMO2, AHR, PARP9, IFIH1, CASP1, HERC6, C3orf52, DYNLT1, SLC35A1, B3GNT2, CD58, XYLT2, RBBP8, CPED1, NCOA3, TAPBP, BPGM, IL1B, PDZD2, C5orf15, SELE, GLI3, AFTPH, EPHA4, MEIG1, XRN1, SLC15A3, STK3, PARP10, LGALS3BP, CCDC146, CTSS, TWF1, DCP1A, RNF19B, ATP10A, ZNF844, MDC1, B4GALT1, TENT4B, ZFHX4, RPS6KC1, ZNF608, GTPBP1, DGLUCY, NFKBIA, LIFR, DISC1, BATF2, IL18RAP, CIMAP1B, STAT4, FAM111A, CDKL5, GBP1, PARP14, RTP4, ZC3H12C, SERINC1, ATG13, UHMK1, TNFAIP8, HLA-C, C1S, IFIT1, USP45, ZNF823, HIVEP2, SAMHD1, HES4, STAT2, LAMA3, CAPN3, PLEKHA4, SLIT2, PMAIP1, SYTL4, VCPIP1, CXorf38, ELF1, MCL1, BACH1, C1GALT1C1, THEMIS2, COXFA4L3, CD164, PPM1K, FOXO1, IL1A, TLR3, UNC93B1, PSMA5, RIF1, PSMA6, FRS2, SLC16A10, GSDME, VEGFC, LAPTM4A, TRIM34, CD47, SH3KBP1, PGAM1, RIGI, SMARCA5, FZD5, FAM13A, IRF7, ATF3, RASAL3, DENND3, B2M, CD83, KAT2B, OAS2, FEM1B, SLC8A3, TSG101, MX1, PLA2G4A, TRIM38, IL7, SEMA4D, UBD, FOXP1, NXT2, CPEB3, BTC, C6orf62, ERLEC1, KYNU, HLA-A, RAB9A, STK4, RSPO3, CXCL2, PABIR3, NKAIN1, IFI6, TRAF1, CFH, MAFA, TLR2, SHH, TNKS2, SLC30A4, SIK1, PTGFR, EMC2, SLC7A11, TLE4, IRF2, TNFSF9, USP15, MIMS1, JAK2, BIRC3, DDX60, SHFL, CASZ1, ARHGAP12, TENT5A, PPFIBP1, CBX4, ANKRD12, IFI35, SERPINB2, CD69, PLEKHM3, CCL20, ARL5B, HLA-E, EZR, CEACAM1, GPNMB, HDAC6, SP100, PHACTR4, WWC1, DHX58, TMEM229B, ZNF107, UBA7, CXCL5, TBX15, DCP2, ZFP36L1, ANKIB1, CSRNP1, MSX1, USP28, SOCS5, HEG1, CALHM6, TNFSF15, BTN3A1, CPM, OTUD4, FZD6, BTG3, SPATA6L, ADPRS, TBC1D15, NRK, FBXO6, CX3CL1, TRIM26, GBP4, NFE2L3, RGS7, WDFY1, GTF2B, TRIM25, YAE1, FHIP2A, TUFT1, SLC8A1, LGALS9, EBAG9, SWT1, APOBEC3G, PARP12, STARD5, TREX1, RASGEF1B, CAMK2D, RGS16, HEXD, NUDCD1, ANKRD37, LY6E, METTL4, ARHGEF3, IFIT2, MARCHF5, CMPK2, CCNJ, SERPINB9, IFI44L, CXCL6, GABRE, CLIP3, JADE2, UBE2E1, PATL1, IFI27, FBXL7, FYTTD1, KLF10, APOBEC3D, GLIS3, USP18, RAB8B, CXCL3, ZNF433, ZBTB42, N4BP1, SYTL3, CD274, GOLM1, CFLAR, S1PR3, CD38, IL6, H4C12, STX17, SNX7, TAB2, OPTN, RBMS2, PDCD1LG2, RMI2, IFI44, IL15RA, ZNFX1, SLC39A11, ISG15, GYPC, ISG20, CD74, HLA-F, RIPK1, GRAMD1C, SHTN1, DUSP12, MOB3C, ZBTB41, GCNT4, MAML2, IFI16, ITSN2, CCND3, RASSF3, ADAR, SYCP2, JAM2, RRAGC, ARRDC3, EFR3A, TMEM62, IBTK, RSAD2, HOXD8, LAMC2, SP110, CSF3, WARS1, MAP1LC3B, CCNYL1, SIDT1, IL4I1, APOL1, PANX1, CXCL11, MELK, NAPA, SNX6, TIPARP, SPATS2L, NMI, ARMCX1, KCNT2, L3HYPDH, ACTN2, BTN2A1, CYLD, E2F7, LRCH2, DSP, ASAH1, MRPS31, PDCL, ANKFY1, TJP1, TRIM21, TNFSF10, NT5E, TTC39A, CELF4, RGS20, GBP2, IFI30, CLDN14, CYTH1, POLI, TNFSF18, SECTM1, TRIM22, ACSL5, ARL6IP5, KIF14, TDRD7, GBP5, RIPK2, IRAK2, AGAP4, RCAN1, SYNE2, IFITM1, IL1R1, TSNAXIP1, FBXO39, TENT5C, NUB1, CLEC2D, SAMD9L, CFI, CXCL1, CYP4V2, MICB, POMP, PLAAT3, NLRC4, HDDC2, SLC30A1, RNF213, ALCAM, PDE10A, DLL1, EPSTI1, YOD1, APOL3, TCIM, SPX, DTX3L, SLC16A4, SAXO4, GAD1, PML, PPP2R1B, LGMN, CARD16, SMIM14, PNPT1, SP140L, TMEM158, SLC41A2, RNF114, ZNRF2, AKR1E2, ZNF140, ICAM1, L2HGDH, CNDP2, HIPK3, MASTL, CCDC112, LAMB3, ZNF717, SYBU, TPK1, CXCL8, DKK3, TNFAIP3, ZDHHC2, GNG4, DYNC1I1, ERP44, MLKL, UBE2Z, GSDMD, PARP4, IFIT3, PIM2, RBM43, IRF4, NEK7, CFAP44, FIG4, NCOA7, TTLL7, QTRT2, SERPINE2, BATF3, CCL2, ZC3HAV1, BTN2A2, TAP1, ASPHD2, RPL41, EGFLAM, CCDC28A, IRF8, GANC, TRAFD1, PLEKHH2, TRIM5, PCDH17, WDR44, CCDC9, RUNX3, IRF1, CCL5, RP2, CACNG8, DNAJC6, APPBP2, MAN1A1, PURG, BST2, GAL3ST4, CBLN2, ELOVL7, TEC, BEX4, H3-3B, RICTOR, IPMK, ACACB, XAF1, LPCAT2, TTC39B, R3HCC1L, AKIRIN1, CPNE4, ANO4, SLFN5, ZNG1F, TMEM171, IFITM3, IFT81, CHMP5, EGR1, COL11A2, CATSPERG, ZBTB34, FER1L6, CPEB2, IL36G, UBE2L6, BTBD1, GCA, TMEM71, TRO, GREM1, BLZF1, LITAF, LGALS8, NPIPA7, CTSO, SERF1A, PHF11, SHF, TNFRSF9, NOMO3, LAP3, LAMP3, UGCG, SETX, TXNIP, CD2AP, PSMB8, FRMD5, MYLK, FNDC3A, SDCBP, GCH1, SPTLC2, BCL2L13, SMCHD1, ZNF425, BAG1, VEZF1, NSUN6, FST, SLC39A6, FAM91A1, FRMD6, CSF2, TAP2, CAB39, DUSP5, CARD6, PHKG1, MYD88, PSME1, LMO2, ARHGEF40, ZCCHC2, ARID5A, SIRT2, SLC22A1, BRIP1, INHBA, SLFN12L, FAT1, OAS1, GIMAP2, RASGRP3, ANKRD45, SYNPO2, IL7R, TGFBR3, CXXC5, TRIM69, TMEM140, AMIGO2, HK2, GPHRB, GEM, STAT1, POPDC1, SLC25A28, IFITM2, GPBP1, GBP3, SOD2, DDX60L, FGF2, TMEM175, VPS13C, CYP2J2, TRIM14, HLA-B, APOL2, ARID3B, NUAK2, GOLGA4, SLFN12, ARL4A, GPR180, CACNA2D1, FMR1

Column: JCMM-24-4981-s008.xlsx-down_siMETTL3_vs_siNC-Unnamed_1
Caption: differential expressed genes and differentially methylated peaks had been listed in Tables S6 and **S7**  Table S7  Click here for additional data file
Genes (673): IRF1, ZNF844, CBX4, IFI16, IFIH1, IFIT5, SAP130, AKR1E2, CAB39, TNFSF10, IFI30, H3-3B, RGS7, GTPBP1, PATL1, TMEM171, CTSS, P2RX7, DNAJA1, PML, TDRD7, SEMA4D, SERPINB1, CASZ1, IL15RA, POMP, SAMD9, ASPHD2, ALCAM, TLR3, CASP1, MCL1, MLKL, CPM, GPBP1, SPX, SLC25A28, TENT5A, TRAF1, ARMH1, GANC, GPR180, DUSP12, TMEM158, SELE, STX17, RASGEF1B, ZBTB41, CD164, ZNRF2, PDCD1LG2, OTUD4, IL1A, UBD, CD69, CALHM5, CMPK2, PIM2, NLRC4, APOBEC3G, LITAF, FBXL7, ZEB2, MOB3C, TTC39B, BATF2, IFIT2, TREX1, JUND, GNB4, PABIR3, VEGFC, FRMD5, PLEKHM3, HELZ2, CSF3, ERLEC1, NCOA7, METTL4, TRIM26, CCDC146, TBC1D15, GBP3, SHH, NEK7, CAPN3, N4BP1, BPGM, TYMP, CD38, CD2AP, INTS6L, ELF1, SLC41A2, TBX15, TSG101, IFITM1, KYNU, PCGF5, DHX58, USP25, ANTXR2, GBP5, ARHGEF40, NAMPT, RSPO3, VRK2, IFIT3, MYLK, PARP9, EMC2, BTN3A2, TRO, LIFR, PDE10A, OPTN, ARHGEF3, APOBEC3D, TNFSF15, HEG1, FAT1, SAT1, COXFA4L3, TENT4B, TMEM71, CEACAM1, ZNF425, ITM2B, MICB, BTC, TNFSF18, BRIP1, HEXD, CIMAP1B, DENND3, HES4, TLR2, CELF4, BTG3, SLC39A11, GLIS3, APPBP2, IFIT1, LAMC2, PPFIBP1, PDCL, EZR, RPL41, DISC1, PPP2R1B, EIF2AK2, TMEM175, USF1, CD58, IFITM3, R3HCC1L, PDZD2, SP110, JAK2, ZBTB42, FST, STAT2, CA8, ADAR, FYTTD1, ATP10A, ERP44, KCNT2, CXXC5, CXCL11, TNFSF9, KIF14, PHF11, CSRNP1, CCNYL1, CARD6, CBLN2, GBP2, MAN1A1, IL1B, GIMAP2, CXCL1, IL6, GSDMD, GYPC, IFT70B, CFLAR, MELK, ARL6IP5, RIF1, SYCP2, HLA-F, SLC7A11, IL7, ARLN, ZNF107, ARRDC3, ASAH1, TMEM123, RTKN2, EGR1, UBE2Z, OASL, B3GNT2, APOL3, DTX3L, PCDH17, ADRB2, E2F7, ZNF823, CXCL2, C1GALT1C1, SPATS2L, PARP4, SLC39A6, ICAM1, IFI44L, TMEM62, FGF2, PSMB9, NXT2, SLC16A10, AMMECR1, CNDP2, IFI35, LNPK, OAS1, SSBP1, CFI, CLEC2D, EPHA4, APOL1, PPM1K, LAPTM4A, RAB9A, PSME1, IL36G, EPSTI1, SLIT2, IFI27, WDFY1, FER1L6, ZFP36L1, GEM, YOD1, S1PR3, TRIM22, ARHGAP12, GBP1, UBE2E1, TRIM6, LAP3, ARMCX1, CFAP44, NAPA, SOCS1, ACACB, RBBP8, ZFHX4, MYD88, SAMD9L, MAP2, ZNG1F, PDZRN3, NUAK2, IBTK, CD83, PATJ, APOL2, ISG20, VCPIP1, TRIM5, ZDHHC2, PLAAT3, ETV7, SETX, ANKFY1, GPHRB, SP100, DKK3, IRF8, RSAD2, HERC6, RRAGC, IL4I1, TAB2, HLA-C, RTP4, BAG1, TUFT1, SPATA6L, RIPK1, CHMP5, F3, BST2, TAPBP, PANX1, RNF19B, STAT1, XRN1, TMBIM4, TIMP3, CALD1, TLE4, MX2, CXCL8, ZNF433, GTF2B, MRPL48, CPEB2, DCP2, GAL3ST4, CX3CL1, CATSPERG, DDX60L, SLC30A1, IL1R1, ANO4, AREL1, CYTH1, C5orf22, KRCC1, ELOVL7, CARD16, NT5E, CXCL6, DSP, SLFN12, NUB1, HLA-A, LGALS9, BACH1, GRAMD1C, SDCBP, CCSAP, CPEB1, BTN2A2, ERBIN, SYTL4, ZCCHC2, TRIM25, CCNJ, CFB, LGALS8, BTN2A1, TRIM56, NLRC5, RPS6KC1, SLC8A3, FRMD6, EFR3A, NIPAL2, LRCH2, CYP4V2, NOCT, ZNF789, PLEKHH2, TEC, RMI2, LY6E, LNPEP, TWF1, FHIP2A, TJP1, RICTOR, FZD5, APOL6, SECTM1, MET, TNC, FOXP1, TRANK1, SLC15A3, BTBD1, PARP12, CALHM6, GOLM1, SIDT1, PARP10, BTN3A3, FMR1, SYNE2, ARID3B, FAM13A, CXCL3, CYP2J2, RIGI, CCDC9, B4GALT1, IPMK, SIK1, TNFAIP6, RIPK2, ITSN2, FEM1C, DYNC1I1, NRK, CLIP3, CAMK2D, GSDME, BLZF1, RUNX3, AGAP4, LGMN, GPNMB, USP15, EBAG9, MAP1LC3B, DENND1B, HOXD8, CCDC112, RAB8B, CXCL5, FZD6, PSMA6, P2RX4, GCNT4, KLF10, VEZF1, SAMHD1, RASAL3, CDKL5, SH3KBP1, ZBTB34, USP45, OAS3, CPEB3, PLA2G4A, FBLN1, WDR44, AFTPH, MASTL, HIVEP2, MAFA, GMPR, UGCG, TNFSF13B, NSUN6, FAM111A, PTGFR, L3HYPDH, STK4, ZC3H12C, CCND3, RBM43, GREM1, C6orf62, HLA-B, CASP10, VPS13C, ANKRD45, DGLUCY, CACNA2D1, TAP1, SWT1, CTSO, ARID5A, NOMO3, CNP, LAMB3, UHMK1, CXorf38, SLC35A1, SMCHD1, CD74, SLC22A1, NCOA3, BEX4, FRS2, PLSCR1, PLEKHA4, OAS2, BTN3A1, TPK1, CPNE4, CYLD, DDX60, PGAM1, MOV10, XAF1, SLFN12L, POLI, AHR, CLDN14, TRIM34, GNG4, SERPINB9, NKAIN1, TAP2, TRIM14, KAT2B, LMO2, SERPINB2, SMIM14, TNFAIP8, RASGRP3, SLFN5, BIRC3, SMARCA5, TNFAIP2, ZNF608, EGFLAM, ATP2A3, SCARB2, BCL2L13, GAD1, FOXO1, PI4K2B, TRIM69, CXCL10, JAM2, IL18RAP, HK2, UNC93B1, RBMS2, SYBU, YAE1, RGS20, NMRK1, RP2, CCL20, TGFBR3, RASSF3, NFE2L3, GCH1, TRAFD1, ARL5B, IFI44, AKIRIN1, SYNPO2, MLIP, INHBA, ANKRD12, C3orf52, TTLL7, GCA, LPCAT2, PARP14, SP140L, XYLT2, CACNG8, TMEM229B, L2HGDH, ZC3HAV1, MX1, IL7R, FAM91A1, ACSL5, C1S, PNPT1, IRF4, ATG13, CPED1, SERPINE2, RNF114, TNFRSF9, SERF1A, NMI, HLA-E, AMIGO2, ZNF879, GOLGA4, STAT4, SOCS5, LAMA3, MIMS1, ZNF140, ISG15, PURG, GBP4, CLK1, SHFL, CCDC28A, STK3, CCL2, WWC1, CD47, SHF, TTC39A, DNAJC6, LGALS3BP, FIG4, CD274, HDDC2, SLC16A4, GLI3, ARL4A, SIRT2, IRF2, NFKBIA, COL11A2, PMAIP1, MDC1, ADPRS, TSNAXIP1, FNDC3A, IFITM2, TRIM21, HDAC6, RNF213, DLL1, PSMB8, C5orf15, EFL1, MSX1, USP28, QTRT2, FBXO39, RCAN1, JADE2, UBE2L6, TENT5C, HERC5, FBXO6, MRPL44, SERINC1, IRF7, SHTN1, FEM1B, ANKRD37, LAMP3, MRPS31, DUSP5, UBA7, WARS1, USP18, RET, CFH, TSPAN12, IFT81, NEDD1, PHKG1, TRIM38, BATF3, RNF38, ZNF717, TNKS2, PSMA5, SAXO4, PHACTR4, ZNFX1, GCC2, DYNLT1, ELMO2, SYTL3, ACTN2, SYT14, MAML2, CSF2, TNFAIP3, MEIG1, POPDC1, HIPK3, SLC30A4, GABRE, SNX6, IRAK2, SNX7, ANKIB1, THEMIS2, TIPARP, TCIM, SPTLC2, RBMXL1, STARD5, MARCHF5, ATF3, RGS16, TMEM140, NUDCD1, B2M, SLC8A1, IFI6

Column: JCMM-24-4981-s007.xlsx-up_siME_vs_siNC-Unnamed_7
Caption: the identified differential expressed genes and differentially methylated peaks had been listed in Tables **S6**  Table S6  Click here for additional data file
Genes (839): ST6GAL1, MBD2, KIF7, PLCL2, GPR62, MRPL15, SHISA2, DHH, CEP126, MLF2, GMDS, AFDN, GPR155, BCAR1, CPD, DCAF15, MEF2B, DOCK8, RBM45, TMEM59, TRPM7, ASGR1, ESRP2, GPR135, INTS8, MARK2, PRPF40B, FGFBP3, CDC14A, AURKA, LUC7L, ATXN2, P3H3, ZRANB3, CCDC78, EVL, GPR173, NFATC4, TBC1D25, CHCHD6, EXTL3, IQSEC2, NHERF2, ACSF3, TMED3, ROR2, F8, ATL1, H2AB2, HIC1, AFF2, MSRB1, GALR2, FAM120C, MAML1, MYO7B, SLC33A2, DOCK3, CRACR2A, PSME3IP1, FAM168B, CLMN, ZNF177, CAD, TPST1, SFT2D3, PLXNB1, ZNF248, CD200, PRDM5, CYS1, PHB1, LRRK1, GLB1L, KISS1, ZNF579, EIF2AK1, COL8A2, NR4A3, SLC46A1, KLHL35, SAYSD1, PLPPR3, MINK1, PPM1M, PFN2, TIGD5, AGFG1, PPM1F, SPATA21, MTCL2, GMCL1, DACH1, SMARCA2, CD34, LRRC37A3, CIBAR1, ARPIN, NREP, PDE3B, ADCK2, SOX18, CABLES1, ACAP3, TAF8, WRAP73, MPZL2, PHAF1, TBC1D3, ZNF132, TTC23L, MYBL1, TRERF1, FOXK1, SAC3D1, ADGRA2, ARHGAP20, COG2, SLC29A2, NAPEPLD, BIK, DLK2, GDF11, ADAMTS18, CEP131, TOX2, ALMS1, EIF3B, KDM4A, SCN5A, CELSR1, AJM1, CC2D1B, CDPF1, BNC2, LHPP, TUBB6, PDGFA, ARHGEF15, HERPUD2, ESPN, TNS2, SPTBN2, PUS7L, CRISPLD1, FECH, CCDC102A, UNC5B, ZNF226, MUC12, SEC23A, P2RX5, USP54, ANKRD36, ZDHHC11, RPUSD1, SGMS2, SERINC5, MTFR1, HOMER1, LDB1, INO80D, ARMCX4, CRY1, MERTK, NR6A1, FJX1, MDFI, NPIPB3, ETV1, SUFU, NIPSNAP1, ESS2, SNX30, SDC3, SLC4A11, VKORC1, TULP2, RFT1, COL6A2, LPAR5, GTF2H2C, BTBD6, ZDHHC16, LIMCH1, KLHL17, PEX6, PXMP2, G6PC3, MINAR1, HEXIM1, TUSC1, NPIPA8, CTDSPL, PDE4DIP, ARHGEF16, PROX2, ZNF76, KLHL11, REXO4, TLL1, POMGNT1, ZNF135, CCDC85C, DAGLA, SCP2, ZDHHC8, DNMT3A, TRIM3, CEACAM16, ZNF267, PRMT5, CHST1, MFAP3L, ARMC8, ZNF423, TBC1D3C, CBX2, RAD21, ABI3, CABLES2, AK3, ZNF814, MT1H, TMC6, SULF1, SNX18, COL13A1, TLK2, OTUD1, PTGR3, KCMF1, HIC2, MARK4, ADGRA3, AUTS2, FNDC4, HOXB5, ZNF658, SH2D3C, ZNF891, UGDH, CCDC38, ZNF582, HGF, RHOQ, CLCN6, ADAP1, CHST15, ZMIZ1, OSBPL1A, KCNV2, DSTN, TRPS1, WIPI2, CNR1, PCSK1, COMMD9, PCDH7, PRUNE2, OPA3, RPL31, ZNF793, HDAC11, FAM89A, SPATA31F1, THEM6, MEMO1, SLC4A2, GAGE1, TSR1, REXO1, BNIP3L, RIBC2, GPX2, APH1B, P3H4, OSBP2, PCYOX1, TWSG1, MXRA7, CHD1L, MAST3, ADRA1D, KCNJ6, PLCL1, DCHS1, GRHPR, RAB39B, LCORL, CKMT2, PDXP, GJA5, PCDH1, PRSS57, CYSTM1, ZNF843, ZDHHC3, ZNF709, CCDC9B, DEPP1, SALL4, SLC10A4, CTU2, SATB2, TOR4A, COL27A1, SEMA6D, IL1RAPL1, MROH9, UBLCP1, IQSEC3, HCN4, SLC26A1, LOC102724197, IRS2, MYADM, NOVA2, KDM2B, ABHD15, MCMDC2, KIF1A, SAMD3, NUTM2A, EEFSEC, WDR91, CALHM2, ZNF649, MANSC1, ZBTB47, GM2A, THSD7A, NR1I3, IBA57, ZNF777, RUNX1T1, ELMO1, MTSS2, SLC7A7, GPR17, ZNF525, WDFY3, TMEM200C, SEPTIN5, VPS37B, GOLGA8M, FIGN, PDE7B, SCARF2, GRAMD1B, TMED6, CSGALNACT1, SLC29A4, NPIPA5, GOLGA6D, SMAD6, EGFR, LIMS2, PCDHGA9, HSDL2, MAST1, INSR, GASK1B, CPNE5, P2RY6, RANBP9, TNFRSF17, KANK1, ABHD17A, ZNF763, USP46, ARHGAP4, KCNJ2, PDGFD, BSN, HYDIN, NBPF1, PECAM1, BCL7A, KDM4E, CAPN11, DVL1, LRRC4, PLAC9, PRMT6, KIAA1549L, VASH1, ZDHHC7, NICOL1, JUN, MVB12B, PROB1, TRIM45, ZBTB7A, NADSYN1, ADI1, SAPCD2, DIPK2B, TUB, C10orf88, THBD, PIK3C2B, PDK1, CRYBA2, MAD1L1, CSK, WIZ, ZBED8, VSIR, FAM107A, MYH7B, HMOX2, HR, GPRASP2, NUMA1, ABCA10, ZNF511, HS3ST1, ACTN4, CLEC14A, CMTM3, LRRC1, ZNF732, GPM6B, TP53I13, OR1L8, MTCL1, TBKBP1, CIB4, MOSPD3, FAM163A, ZNF319, ZNF775, PHYHIP, NRARP, RALGDS, ZNF37A, CDT1, NDUFS7, TESK1, PEX16, SLC39A3, CEP72, RPP40, ZNF704, PSMF1, TRAM1L1, FAM220A, GPAT2, CUX1, OTUD7A, ALKBH7, LNX2, KIF26A, CXCL12, FARP1, MPZL3, ZNF346, STPG2, KANK2, ATP11A, PTPRJ, HENMT1, SULF2, GYPC, ANKRD31, SEMA4C, HDAC7, EPB41L4B, PCDHA10, NPTX1, ZSCAN22, PTEN, DYSF, ZNF496, GATD3, HTT, PIM1, DYNC2I1, CLN8, WRAP53, EMILIN1, NTMT1, PPP1R16B, VAMP7, POLA1, CASKIN2, ARHGEF17, SHROOM1, RSU1, HS6ST1, LRFN3, KLF2, ZNF74, C2orf81, STARD9, RILPL1, VOPP1, MAZ, USP30, CAMKK1, ZNF668, LYSMD4, B4GALNT4, GABBR2, RABL6, SPATS2, MROH1, IRF3, APBB1, SPATA13, MLST8, ACOX2, GLS2, TOM1, KITLG, XK, POFUT4, TPM4, COL6A1, EEF2KMT, STK11, TADA2B, C1QTNF5, HOXA7, NTN3, CISH, KLHL26, RGPD1, BCL7C, PTGIS, TP53TG3B, AMOTL2, PGAP6, RASSF9, TGFBR3, BICD2, F2RL3, KAT6B, HMBS, ACACA, ZNF713, CCDC142, FAM161A, UQCC2, SMARCA4, SLC23A2, COL16A1, CCDC159, GIN1, AIG1, DLAT, ZNF484, SPINK5, ATP8B1, TBC1D3H, BMX, MAGI1, SSX3, RHOF, PRR12, PPP1R12C, CIMIP2C, CTXN1, ZNF669, ALDH5A1, KMT5A, HOXB1, RBFA, SGTA, HES6, PLXNA4, MIB2, ZNF740, ORC1, MED22, MARVELD1, TLE2, SLC25A19, APLN, KCTD15, MAP7D2, BORCS5, CHRNA3, GSE1, S100A7A, PSD4, TFF1, SLC16A11, TRIM65, PHF19, SVEP1, MMP16, SMIM10L1, UNCX, RAB32, ZNF615, MAGI3, RRAS2, CHST14, DNHD1, ZNF12, BRD10, SF3A1, ACMSD, PARM1, ACADS, ZNF790, PRDM2, TRAPPC12, SLC67A2, MMACHC, IGFBP5, LRRC8E, PSMG4, CCNF, ZNF30, PCDHGB2, MGAT5, RGCC, CRY2, PLLP, PTPN11, RIMBP3C, ARMH4, DDX54, CDK14, MCTP1, TSPAN9, TMC4, TGFBR1, SH3PXD2A, EDEM3, METAP1D, NDST2, PITPNM1, MEX3D, MTHFSD, DIS3L, VWA1, RAB43, KLHL25, IFT74, ALDH1B1, TMEM175, CADM3, SEMA4A, NUDT8, TMEM67, REV3L, TSNARE1, ZNF81, FHOD3, ZNF324B, LAMA4, ZNF607, EPB41L1, ALDH18A1, ZNRF1, TRIML2, RNASE11, FABP5, RAD54L2, NHSL3, CNTRL, ZNF138, INSYN2A, ELMOD1, PC, STIM2, ATOH8, ZSCAN20, NPBWR1, CASD1, CSNK1G2, CTH, GGA2, PITPNM2, ZNF671, TBCA, C3orf80, TBC1D24, ABHD6, FOXP4, KSR2, LRP8, MRM3, MED16, BMP8A, MUC1, MSH5, ZNF718, SNPH, SHPRH, RETSAT, CFAP157, MEGF9, RAI1, CYRIB, PIERCE1, SNRNP25, HES2, CNTNAP3B, ST6GALNAC2, DNTTIP2, KDM6B, CAMK1G, NOXO1, FAM124B, ZNF862, ITGB7, PCNX3, DNAJC6, SEMA3F, ANO8, ZNF91, GSR, ERLIN2, ADAR, ACOT11, SLC66A3, CDYL, NEK4, SLC35E2B, KLRK1, BRSK2, PCED1A, JCAD, AP2M1, OLA1, TBC1D13, KCNAB1, AP5S1, NPIPB7, GRIA4, ATP8A2, CYP2D7, PDE8A, DENND6B, GPRIN1, NBPF14, BMP4, TARS3, ABCB8, WASHC1, KLF16, INTS9, MCAM, ZBTB38, MRPS17, ATF1, MYCL, SGPP1, PKD1L1, PREX1, ZDHHC14, ATG13, NFIA, HDGFL2, BCKDK, NOL4L, SP4, TPM3, TMEM132A, CNOT6L, SHISA7, SLC27A3, AMER2, NBPF8, ARHGAP39, BAHD1, ESCO2, TRPV4, ULBP1, EFNA4, RBMXL2, JARID2, SNCAIP, UVSSA, TMEM94, SRM, ZC3H10, TCAF2, SVOP, POGLUT1, OBSCN, ZNF180, SAMD10, DRC2, ANKRD13B, KIFC2, COX7A2L, FBXL19, SOX7, SNX1, GRAMD4, AKAP13, FAM227A, DLG3, SNAPC2, LRRC20, VPS37D, ZNF772, SPECC1L, SSTR3, SNAI3, ERBB2, ZNF681, ZNF865, GPR84, GRIP1, SHANK1, SHROOM4, SEPTIN9, CLDN5, OR10W1, NUP210L, CLMP, DIO3, LRP6, ADAMTS9, SULT2B1, ZNF616, CNOT2, FAM78A, GRK3, HABP4, SPRED3, ZNF706, SAMD1, INPP5A, MTERF4, ZNF747, OPHN1, RIOX2, MMP24, SPTB, OR2AG2, CMTR1
